Gene lists read by software from the paper's tables and supplementary files (Rummagene). Names were converted to human gene symbols, whatever the organism studied; row order is not kept.

Genes (8): ACTB, BAX, BCL2, CASP3, CASP9, CCND1, CDKN1A, TP53
Column: pharmaceutics-18-00007.nxml-Table_1-Gene_Symbol

Paper: PMC12845249
